Paper: PMC8103255
Source: Rummagene, which extracts columns of genes from supplementary tables. Genes are given as human symbols even where the study used another organism, and not in the table's order.

Column: dermatopathology-08-00012.nxml--Functions
Caption: this concerns especially the regulation of genes involved in lipid homeostasis and barrier recovery (**Table 3**)  The list for genes involved in complementary regulations about lipid homeostasis and potential regulations on barrier recovery. The increases and decreases are in green and red, respectively, and the significant p-values in boldFold ChangeTriglyceride synthesisFatty acid synthesisFA2HCholesterol biosynthesis and transportHMGCS1NR1H3SULT1E1Ceramide synthesisGBASMPD1UGCGAM defenseEpidermal biologyEpidermal junctionOCLNTJP1Cornified envelope precursorsLCE2ASPRR2AZNF750
Genes (12): FA2H NR1H3 HMGCS1 TJP1 SULT1E1 SMPD1 GBA1 LCE2A OCLN SPRR2A UGCG ZNF750
